Paper: PMC12441022
Gene lists read by software from the paper's tables and supplementary files (Rummagene). Names were converted to human gene symbols, whatever the organism studied; row order is not kept.

Column: ADPP-2025-7285762.nxml-Table_1-Gene
Genes (5): PCK2, AKT2, SLC2A2, FAS, A4GALT
